Paper: PMC9902917
Gene lists read by software from the paper's tables and supplementary files (Rummagene). Names were converted to human gene symbols, whatever the organism studied; row order is not kept.

Column: Table_4.xlsx-Sheet1-Unnamed_0; Table_3.xls-Sheet1-ID
Caption: PSMB7 were expressed at lower levels (p < 0.05) ( Figure 11C ) ( **Supplementary Table S4**)  Click here for additional data file
Genes (6): SEMA6B MRPS10 ADAMTSL4 DOCK6 FAM111B PSMB7
